Paper: PMC5568345 (part 3 of 5)
Source: Rummagene, which extracts columns of genes from supplementary tables. Genes are given as human symbols even where the study used another organism, and not in the table's order.

Column: 12864_2017_4001_MOESM4_ESM.xlsx-Sheet1-Unnamed_18
Genes (2391): SPDEF, RMND5A, CA2, STK25, OVOL1, RDH10, TSPEAR, POLQ, RARRES1, NALF2, DNAJC16, SPAG17, PRDM1, SELENOO, DXO, REEP3, TNFSF13, TMCC1, PHLDB3, MTERF2, GPRIN3, RALB, FZD6, NACA, PXK, C1orf226, WDR81, KLHL18, JAGN1, YPEL2, CCR9, MELK, CD1D, FAM171A2, FYCO1, IFI30, DPEP1, TM6SF1, TSLIG3C, SNAI2, NARS1, VEGFD, FOXRED1, TBXAS1, CLSTN2, GFPT1, SCML4, SH3GL3, PUF60, LRRC8C, TM2D3, POMT2, PSAP, PHF21A, PRKCA, CCL28, UBQLN2, THBS1, PCK1, HSP90B1, SEC24A, PPP2R5A, MGME1, SHF, NAT14, ELF3, PTBP2, SH3PXD2B, TCF7L1, TRA2A, MARCKS, NIPAL2, PDX1, NELL2, S1PR5, MDM2, TRIM13, ACAD11, PGBD1, RASGRP3, SLC5A1, CCRL2, BAIAP2L2, MALL, IFT38, H3-3A, NDUFS8, TREML1, CALU, VSIR, TMPRSS15, CABIN1, BTF3, IDO1, MDFI, TOP1, PRIM2, SCML2, SAT1, BRAP, INA, LAMA3, ARHGAP6, ATP6V1B2, FAN1, SETD6, GSN, MSRB1, HDAC1, SGCE, TRIM37, FHL5, IFNGR2, ECHDC1, CUL1, NFKBIB, PDGFC, SMPDL3A, BAG1, STAT2, ANGPT1, SEC14L1, SERPINE1, LMO7, TEAD1, FMO1, PARN, HAT1, FAM241A, NUSAP1, PYCR2, EIF3E, MCTP2, RPL5, XIAP, MTCP1, MATN2, VMP1, ZKSCAN8, FGD4, PPM1F, ZNF22, PSMB10, TC2N, SEC23B, MDH2, TMEM127, TUBB3, PDE6D, MON2, DET1, TNFRSF10A, CARMIL1, TUBB1, TDP1, ATP6V0A2, GNL1, GJA5, IGFN1, TLR9, PREP, TMBIM6, GNA11, GJB1, CALCB, PARK7, DEF6, TMSB10, MAB21L3, FDPS, PRP4K, PSD2, RAB22A, MBOAT1, MALT1, ACAN, BNC2, C1QTNF2, SLC20A1, HEXB, SMAD2, SUCLA2, PLEKHG2, ZBTB26, RHPN2, MERTK, AK1, FMNL1, REEP2, IFT122, HDHD5, LRATD1, CFL2, ENPP6, DBT, RPN1, FBLN7, BRD8, ITGA9, NIT1, NPEPL1, PSMC5, ADAM11, ACBD5, SNX27, MPP1, MADCAM1, FYN, PPAT, FGD6, CIAO2A, PHETA1, LDLR, BMPR2, AKR1A1, LGR4, GRIPAP1, COLEC12, RALYL, SPARCL1, MAT2A, ANKRD10, EXOC6B, DAZAP2, RAD51, TIMP1, SEMA6D, SOSTDC1, ALDH3B2, TXNRD1, NT5E, SRSF4, SIRT3, DDRGK1, CDKN1A, TMEM120B, PFKFB1, WHAMM, CSN1S1, GOT1, HIC2, MIMS2, MLLT11, PSMC6, DDX21, ABCA1, MPPED2, AGA, NDUFA5, GRK2, MLEC, RBM39, ZFP91, ZFYVE26, HADH, ZC3H11A, AHCYL2, ARL4A, CAPNS1, ARF1, HNMT, ETNK1, LY6H, DDX3X, VTCN1, IHH, F9, KRT19, RBP4, ACE2, SPAG1, CD44, SLC24A2, TRIM59, NME3, RACGAP1, TXNIP, PFKFB3, PDE6C, PCOLCE2, PCDH1, BRMS1L, UBE2A, F12, CCDC120, NAP1L5, GORASP1, PAH, UBE4A, APOE, ELMO1, RPS15, MSTO1, NECAP1, TEX264, TGFBR1, CSPP1, KPNA7, PDIA4, DNM1L, ZNF774, EVI5, PPP5C, TTC9, BDP1, NOP9, OS9, ITPR2, FRK, FGF1, CIPC, ZRANB1, TNFRSF21, OSBPL1A, THAP4, MACIR, COBLL1, KLF10, ANKRD9, SNTA1, COX17, TUBE1, BMAL1, CCHCR1, APOC3, LBP, APBA2, DKK3, CA13, EIF4EBP3, CHST8, FAM227B, PHLDA2, B3GNT3, NXN, CASP1, TCP1, P4HA3, ATOSA, MFSD6, LRAT, IRAK3, GCH1, MUS81, ECPAS, LETM1, TCN1, SEC24C, MTARC1, CYC1, ZCCHC3, CGN, H3-3B, PLEKHN1, NEK5, LACTB2, SLC25A28, SPIB, PDIA6, ACTA2, SLC5A10, PEX1, MRAS, CEBPG, C10orf88, KCNAB3, MEAF6, SCARA5, MTRES1, RASGEF1A, CBLB, GPRASP2, DMBT1, SLA2, NOSIP, ANXA1, SREK1, ITGAV, NUF2, LMCD1, NR2F6, CNTN3, GAPDH, RAB27A, TMEM220, KLHL32, HMGB2, MSS51, BTC, MUC2, DDX17, COX6B1, ABCG8, MYL7, SLC35G1, SEMA3E, GNAS, RBMS2, LRRC59, DNAJC3, SLC38A1, UBTD1, ZNF428, BMP3, SH3YL1, SPTSSA, DUSP12, TEX14, UBE2O, GSK3A, TBPL2, VDAC3, DGLUCY, TRIM14, PARP9, ITSN2, MYO1A, ZHX3, ZC3H8, TRMT10A, FAM186B, TBC1D19, FLRT2, SDC2, PDK4, CTNNA2, STK24, CYP7B1, RPL10L, MRPS27, CLEC11A, ZDHHC7, ZDHHC3, HHAT, PLEKHM2, PTPN13, CDADC1, SALL1, INS, SMIM24, SLC35D1, KIAA0753, ZBTB47, CXCL16, SORL1, CALM1, ZSCAN9, KIAA1328, ZNF711, PLEKHA8, SMCO4, HAPLN3, TMEM232, RCAN2, COL6A5, SF3A3, RNH1, TUFM, DMXL1, KCNT2, MGST1, NFE2L2, RAB38, DOCK8, BSG, LPL, LMAN2L, IFIT3, CHSY1, POSTN, MYO1E, ATP1A1, PHKB, PAM, FAM162A, MARK3, ARF3, FUCA2, LHFPL6, ATIC, CASP8, MARK2, STAU1, EFHC1, UNC5CL, ZBTB7A, RBMX, EIF4A2, ANKHD1, PTGES3, MUC5B, PLS3, TNK1, GCLM, PREX2, ANK3, GGT7, AIFM1, SMAD7, APOB, SMCHD1, ALDH1L1, EHF, TMEM200A, SERPINF1, UCHL1, CTH, PDLIM3, COXFA4L3, ASCC1, PPP1R15B, LY75, CTSV, DENND4A, PRR3, HOXA5, GNAZ, MSANTD3, HELQ, PDIA5, IDH1, IRAG2, SETD7, PIGU, ACTG1, CAST, RUBCN, PLEKHF1, UBTD2, FN3KRP, LRATD2, COX7A2L, MAP4K1, SMPX, HNRNPH3, CSDE1, FBXO21, NRXN1, DACH1, CDC42EP3, DKK2, APLP1, KDM4C, FMOD, FSCN1, ANXA8, RNF217, LDHA, DLEC1, SCP2, RRAGB, MAT1A, SULT1C3, GGCT, TUBA1A, TADA1, GRIK2, CTTNBP2NL, GOLGA1, LITAF, C4BPB, CPEB4, NSF, STK38, BCKDHB, TBC1D10A, PFN2, ATP8B1, FBXO9, VSIG4, SIPA1L2, YIF1A, TNPO3, VMA21, COX11, RPL10A, PLCB3, SYNCRIP, NATD1, ADCY2, ECT2, LIN7A, IRF2BP2, FADD, CNN2, ZKSCAN4, SLC38A9, SLC9A6, ZFAND3, DYM, STX7, SRGN, FZD4, STK40, PLA2G1B, SACS, OPCML, COPZ2, MAPK10, MYD88, CIT, BLOC1S5, TMF1, RPL11, EEF1A1, HAUS1, ASPSCR1, RPL6, HMGB1, TMEM120A, DLG5, AGBL3, B4GALT1, APELA, NTAQ1, PPOX, CTDSPL, PDE4D, TUBA1B, TOR1AIP2, AFF2, C9orf72, PDS5B, GLS2, SRSF7, B4GALNT1, PI4KA, BHLHE22, LONRF1, GRIA2, YBX2, GPR137C, PTPN12, PSTPIP1, EIF4A1, ADAM10, ALPI, AKAP12, SOX2, E2F3, SKAP1, EXOC4, ELOVL1, IL4R, MTDH, SLC5A11, C1QTNF4, STAT1, MRPS6, ZBTB5, HOOK1, SMPDL3B, PRKRA, ZZZ3, ETNK2, HDAC3, WFIKKN2, RPL37A, ABHD6, MGAT2, ARAF, ACSL4, SLC25A16, SCNN1A, ERO1B, GALM, ZNF853, NCMAP, PLAC9, GPT, NRDC, RASL11B, ZFP37, MLLT3, SGSH, TMEM175, CAP2, KMO, COL8A2, FBXL4, ZNF81, RPL18A, MAP3K5, RING1, ZFYVE27, GK5, CDON, NPAS2, TRIM2, SH3D19, BOK, MIA2, EGFL6, SPAG7, ECHDC3, PET100, TMEM125, MT-CO1, VAV3, UIMC1, RAD51AP1, PLEKHM1, CRELD2, ANPEP, CA11, SPC24, TMEM62, VPS16, SLC11A2, PSME4, ADA, HSD11B1, DCAF11, INPP5F, CDC45, CCDC171, SSTR5, ACKR1, HPX, ANP32B, GRHL2, GNB5, SEC31A, ARSA, PPARGC1A, RNF39, CASP3, ATP5MC2, ARFGEF1, SLC7A6, SLC9A2, TWF1, DIS3L, FBL, MED14, NPEPPS, HOMER1, RETREG1, CCDC86, PIGC, TTLL4, SMPD3, PARP14, SDCCAG8, CAMK2D, ALDH2, IL6, SLC30A1, DEGS1, ALDH5A1, GAS6, UROS, LSR, ABCC3, ERAP2, CASP10, DNAJB11, FAM3D, KLF9, FASTKD4, RTRAF, IL11RA, MAGED1, CDK4, SMARCA4, TTBK2, COX18, ROS1, E2F5, HSPA2, GUSB, GSTT1, CTSL, SQOR, KRAS, EYA3, HEMGN, SCAI, MRPS22, LAPTM4B, YWHAG, BMERB1, TAMM41, USP12, PPT2, CCNB1, HTRA1, SPIDR, FEZ1, LAG3, AVIL, PATJ, GPX4, NQO1, CDK2, LAMP5, MMP9, VDR, CTSF, GDAP1L1, BCAS3, RIMKLB, MBD2, CRTAP, GRIA4, TTR, ITM2B, AOX1, ILRUN, SORBS2, SIRT4, C6orf163, STT3B, SACK1F, TULP4, CDC16, UGP2, VPS53, CHMP4B, PAFAH1B3, PCGF5, R3HCC1, ODF2, UBC, ME2, ATP5F1A, SRSF3, B4GALT3, DZIP1, UBR7, CWF19L1, YARS1, ARL2BP, CTHRC1, KCNJ3, GDPD5, SLC25A42, TMEM47, CAT, B2M, CRLS1, ING4, DNAJC1, OTUD4, TRIB1, MAD1L1, MAL2, MTMR1, PRPF40A, C14orf132, TAOK3, PACS1, PRKAG2, CACNG8, EFNB3, POC1A, MYRIP, EFS, TRMT112, LRP5, TRIM50, CBX4, RPL3, EXT1, RPA3, SSU72, LCT, RAB14, CGAS, RRAGD, COQ3, ABHD17B, TUBB2B, FTL, XRCC6, NDRG1, GLYATL2, FCF1, DMD, SENP5, EDF1, REG4, ARL1, CDK3, CETN3, KCNE3, GRSF1, NME7, NECTIN2, TWF2, GCSH, PLAU, IWS1, LYAR, SERPINA1, TMTC2, MAB21L1, TTC14, CITED2, TMEM65, SLC71A2, FOXP1, ACOT8, CAV1, RAB7A, CTSD, RHOU, EPHA7, RAB34, RORA, CYP3A4, ZNF189, SMG7, BBS7, LGALS4, POLR1C, MBP, ATP5F1D, OVGP1, SNX6, ADNP, TRO, TMBIM4, AKTIP, PSD3, TBC1D12, KIAA1549L, LPCAT1, RCBTB2, CCNB2, ZFP2, KCNJ2, SRSF10, WWC1, SART3, ERLEC1, NOG, MEST, CLPTM1, GK, MRPS18B, RFX3, TSLIG1, SELP, BAZ1A, NTF3, ATP10B, CDC14B, CDH1, RNF115, PGM2, GRIN3A, PFKP, NANS, EZH2, ATP2C2, DESI1, TMEM108, WNK1, GOLPH3, BRI3BP, SHARPIN, PLPP1, BAG6, RDX, COMMD7, IFT57, NEURL1, SERINC2, STARD3NL, GSTO1, TRIM40, SPINT1, FAM131C, CD274, LRFN2, BCL2L2, FYTTD1, CNTROB, ART3, KLF7, PRDX2, LDLRAD3, UCP2, DNAJC2, AHSA1, ASGR2, RMDN1, BACC1, TRIM45, RUNX1, RIMKLA, CDKN3, PLA1A, APOM, FOXE1, OGA, FHL1, AGO1, EIF4G1, NF2, ITGB6, SELENOT, SUSD2, SPINK4, SRSF12, CGREF1, ROCK2, MCM2, FKBP5, COL17A1, THOC5, TOMM34, NEO1, PARP15, CCDC68, PROS1, LARP4, SACK1C, KDM7A, TMEM134, DCP1B, FKBP3, AP1S2, SHPRH, VEGFB, CYP26A1, TMEM222, SNX33, SLC35A3, TMEM168, SAP30BP, RAB8B, MYB, COL3A1, SLC6A8, TNFRSF11A, SLC35H1, MAFB, CYP51A1, KLHL3, ACP6, ABCA6, HOMER2, BTBD3, ARMCX2, WFDC2, VEZT, SPHK2, PHB2, FRMD3, PICK1, FNDC10, HMGN3, TFDP1, KCNC2, MTUS2, CCDC12, KIF21A, NRCAM, CLK4, KYAT3, ZNF169, TERF2, POLG2, F3, SLAIN2, CA14, CYP2R1, HECA, RHOF, DNMT3B, TTC17, MTUS1, ABLIM1, UPF1, SCARB2, MUC20, BLCAP, LAMA4, SLC6A1, SDS, EFCAB5, SLC25A38, SOX6, CD99, SOCS4, STK17B, NT5DC1, ALKBH2, TMED10, STN1, CCDC88A, ZBTB16, KLF15, THRB, SORT1, PAFAH1B1, DERL3, TMEM182, WASL, GDPD2, SMG6, SYT9, LIFR, SCG5, BCL10, ZNF260, SOX4, RANBP3L, NAPRT, TCF19, PSRC1, CMPK1, LDHB, TCIRG1, SKP2, PRLR, NABP1, GPD1, GPR153, HM13, IGBP1, MZT2B, AQP8, PBXIP1, PDIA3, C9orf152, FRAT2, PRODH2, COL1A2, STAT3, TRAF3, BTRC, IGFBP2, PTGFR, SERBP1, POLI, ZNF134, HDAC9, RWDD3, CMC4, ESF1, TUBB6, SDF2L1, CLCA1, TRIM67, ECM2, ID2, CKMT2, ADSS1, CRMP1, DEGS2, SLC7A14, LY86, TGFBI, XPNPEP2, BTNL2, DLC1, PROCR, ARHGAP11A, HAND1, PDYN, ODC1, FOXN2, NME6, SCMH1, TECTA, CCS, CLINT1, GUCY1B1, TTLL1, ALAD, GPR157, CFAP126, WFIKKN1, UPP2, AZI2, RAB4B, SNX8, TRPC4, EIF3L, PLGRKT, RRAD, ITM2C, GCOM1, GAP43, PITPNA, AK4, MIEF1, SPART, LEAP2, ACAT1, SNX21, TADA3, TFRC, ONECUT2, LYZ, CACNB1, DCUN1D2, KLHDC10, AURKB, BTN1A1, TLK2, PHF10, HLTF, SERP2, ST7, MAP2K2, MAP4, MYO5B, PTK2, DND1, NFYC, CRY1, EXOC1, SF3B1, SCYL3, RGS13, KCTD7, SELENOS, RECK, PIP4K2A, PTCH1, FXYD6, NES, AMMECR1, PEG10, PTPN6, FCN1, AKIRIN1, SMARCA5, ZNF496, BCL2L11, KRT20, GNE, ALDH18A1, DDX18, NCKIPSD, EGFL7, MLH1, FBP2, SLC30A10, PAQR6, IFT80, IL1R1, ATF6B, HOXB6, CDC20, CBX2, STMN1, P2RY2, NBEA, TIA1, DHDH, UBIAD1, DNAJB13, BOD1, PKLR, PIK3C2B, IQGAP3, APOBEC3F, TBX3, KCND3, CLIC1, BEX1, MGAM, ZFPM2, KLF11, TMCO1, MACROH2A2, ZBED5, SLX4IP, BBIP1, RPS4X, IFI35, RB1, SLC22A15, MSH5, CYCS, NUP160, PBK, LRRC71, KCNN3, DOCK4, FAM117B, H2BC5, PRKCZ, RFXAP, ACTA1, KMT5B, ICAM1, NAALADL1, GABBR1, DENND2D, FERMT2, NCALD, ACTC1, GATA6, SH3GLB1, ATG2A, CEP55, AHCYL1, KAZN, TRAPPC2, TNFSF10, NASP, FGF9, SRSF5, ATM, PPM1L, SH3GLB2, AMD1, NEDD9, ZFTRAF1, VWA7, ACAA1, GUCY1A1, C6orf136, LRPAP1, RUFY3, PCNX1, PRKD2, CLEC3B, SEC23IP, SLC39A4, PLOD1, RTN4, PDK3, C6orf62, CDK1, RSAD2, USO1, GPC4, HAUS3, HIPK1, IGF2BP1, BRWD3, MAPK12, DDX60, OIP5, LIMCH1, TVP23B, ETV1, SUMO2, KIAA1958, TBPL1, NTS, SFRP4, CD2AP, SLC7A4, GMDS, HHLA2, KIF5B, LYSMD3, GRIA1, VSIG10, ARAP2, FIBP, CALM2, ZBTB38, PIGR, N4BP1, SCAF11, LAP3, SET, NUMB, SCCPDH, TPBG, HSPA4, SLC26A7, ZC3H6, LMAN1, IFNW1, PDE3A, PRND, GLS, ATP2A1, ERGIC3, SOX11, PTRH2, HYAL3, MMGT1, MAP3K1, SSR1, KBTBD7, C2, TNNI1, LUC7L2, HBE1, CDH16, CCND3, PATZ1, LRP10, MYH10, MFGE8, ITIH3, RAPH1, IYD, ADGRL2, CFAP276, DPP3, CARD9, AGT, LRRC26, CXCL12, CDC37L1, TAC1, CLDN5, MCM4, TMEM158, FBXW7, MAPK1, PRKAB1, ALCAM, KIF23, GDF15, RPS2, PNRC1, SLC45A2, SVBP, WFS1, OR10AD1, DGCR2, CCDC80, PTGIR, NT5C, HMOX2, NEDD4L, TRA2B, GGA2, ATL1, GADD45A, LAMB1, TAF1, EFCAB14, SNRPA, NAV3, U2SURP, GSKIP, OGN, SPEN, SAYSD1, SULF2, RGL2, ARFIP2, CTSC, UBR5, BPIFB3, POLR1G, USP34, ASXL1, STMN2, KLHDC2, TSPAN6, JAG2, SYDE1, GAB2, GLG1, DTD1, IRF7, HOXA3, PDE1B, RDH11, UNC5B, SLC25A15, NIT2, NIPSNAP1, EPB41L1, CYP27A1, RIPK1, BCL3, IGDCC4, CLOCK, DIAPH1, BLTP3B, ACTB, ZNF3, MYBL2, STXBP2, MYO5A, CYTH4, PGAM1, CDK2AP2, MBIP, TLK1, C6orf47, SLITRK6, PPP1R14B, RRM2B, PCDH18, GPAT4, ANKRD26, SAAL1, GAL3ST4, SPSB2, TEK, COMT, VPS13A, CLTC, CTSB, MSANTD2, OBSL1, CHP1, RAB13, NPC2, IPO5, ENOSF1, INO80C, RPLP0, PPM1K, SULF1, ABCB11, SLC25A20, KIF1B, DAB2, SELENOP, CSRNP2, CRELD1, DHRS7, SERP1, BAMBI, CPNE6, CALM3, TCF20, PRELID2, PIMREG, BEND7, CLIC6, APC, ATL2, DCAF4, SLC2A13, ERRFI1, TCTN2, TSPAN3, METTL6, HKDC1, B3GALNT1, RNF10, SLCO3A1, ATP10D, PDE4B, RPL18, ITGA6, ECRG4, CXCL13, KIF7, ACLY, XPO1, RAD51B, ZC3HC1, SYT17, DHRS1, FAM169A, SCUBE3, SLC7A10, NANOS1, PRKAR1A, VDAC1, BNIP3L, NDUFB9, SUSD3, KRR1, NREP, PRKD3, MED11, S100A4, PDHA1, TAX1BP1, FOLH1, ARHGAP28, PCED1A, ZNF791, MYO1D, OBI1, AGPS, CPNE8, SMARCB1, SIGIRR, PDZD8, KLHL5, PPL, CD70, MFAP2, STRA8, FMO5, WDR44, CLNS1A, PCDHAC2, NIBAN1, RPL29, DAP3, TMEM139, GRK4, NADK2, ITGB1, CEBPA, ECHDC2, MEOX2, TPK1, FAM13A, ACO1, MYLK, SRPX2, CFLAR, GGPS1, CLDN2, ETFA, DPP4, MON1A, GPNMB, ERBB3, SLC30A7, DYNC1I1, UBA2, SF1, RPS3A, RNF14, FAM174C, STIP1, PREB, SGCG, CYB5A, EID3, ZDHHC15, RELCH, SLC24A4, PLAGL2, L3MBTL2, HSD17B7, NTNG1, GLTP, RPL17, SMIM5, CASP7, SEPHS1, PPIL4, SFSWAP, PTPRE, TM9SF3, PPM1A, EXOSC2, FBXO33, SNRPN, TUBA4A, MT-ND3, TRNP1, CHD1L, SHC4, HECW1, CCR1, SRSF2, PPP1CC, MEPCE, STAP2, AGPAT5, MTHFD1L, THY1, TMEM248, GLT8D1, MGAT4B, TNP2, EBAG9, FXR2, ZNF92, ATG4D, MTHFD1, UQCRC1, ZFP92, YWHAQ, CSNK2A1, BHLHE41, TUBA1C, ERAP1, LYPD1, ANGPTL1, SLC37A2, VPS54, RIIAD1, ANTXR1, GANAB, ORC3, ADSS2, WIPI1, ZNF684, C4BPA, SEC22B, AP2M1, SUGT1, PAK6, JAM2, IDE, GSE1, NEK7, GPX1, MARCHF10, HMG20A, PSME2, RBM5, TEC, RAB3GAP1, ARRDC4, RFLNB, RIMS1, ATP6V0A1, STXBP6, RPL36, RFC5, ANXA7, ADAM9, ZNF572, MT-CO2, IGF1, NUAK2, TEAD2, DBN1, ACADVL, MAP3K13, RAD51C, STT3A, SUMO4, CXCL2, USP15, MAPDA, ADM, ZNF331, DNPH1, VPS28, STAU2, SLC26A8, RACK1, PARP2, RPSA, ARMC2, AGBL1, BCL2, RPL23, ACE, NMU, SLC22A4, CTNNAL1, CYP2J2, AS3MT, LGALS9, ARGLU1, PCGF6, TMEM50B, MYO7A, PCNA, PSMD2, PBX3, CYP4F2, GPA33, TPM1, LNX1, TAF1L, CD14, XYLB, NSMCE4A, FABP1, AVPR1A, GPHN, PLEK2, VASH2, VAT1, ARF5, RTN1, KDELR2, CHMP4C, SLC4A2, PDZD2, HMOX1, PAN3, EDEM2, IRS1, PLTP, LIMK2, COL14A1, FOXK2, HPRT1, JCAD, CTTN, FBXL7, STARD4, LDOC1, BASP1, HID1, SDHA, AUP1, VASN, IQGAP2, FLRT3, DUT, TMEM100, RPL8, SNX10, MTMR2, ZFP30, LGMN, TRPS1, SYTL4, ATP5F1B, SLC35A5, UBQLN1, GULP1, SGO2, NUCKS1, NHSL1, IGDCC3, CDKN1C, RPS6, CYB5R1, RXFP4, CERS4, THBS3, GPSM2, ZNF449, ANKRD28, GATM, SYCP1, FCGRT, TEX12, MPZL3, POLK, AKR1C8, GUCA2B, GOLGA4, SLMAP, PIKFYVE, KCNA1, TYROBP, SLC25A39, ZFYVE1, GLRX, RIPOR2, PGD, SLC35B3, SLCO1C1, PNCK, ZNF532, HSPH1, TRPM8, AFF4, EPB41L3, SLC4A7, PGM1, FKBP8, RAB27B, PSPH, SFXN2, PTGES, TMEM98, PPP1R11, GHR, ORC4, GPM6B, NUDT11, CNOT6, EXTL1, ANXA2, IGFBP5, CNRIP1, ZFAND5, MARCHF9, ATP2B1, LRRTM3, TGOLN2, CDCA3, KL, SEMA7A, CNTRL, RRS1, BID, SPSB4, ST3GAL1, NLRP1, UGT1A3, GNA14, MYO18A, GLYAT, DR1, FANCI, VDAC2, TMED5, MRPL58, PLAC8, AKR1C1, REPS1, CREB3, CCSAP, CKS1B, BICC1, SLC25A4, PSMG1, NLK, BARD1, VKORC1, NCOA6, LYPD6, HNRNPK, TPM4, MSH2, ASPN, WDR91, ZNF529, EIF3A, TLE4, CBX8, ADM5, MMD, USP21, SLC27A3, LGALS3, SRSF11, SVEP1, LARP7, IFT140, ZNF268, ADAM15, LTN1, JAK1, SLC8A3, PPP1R14A, SOWAHB, SHOC2, MRPL3, RAI14, INTS3, RPS3, ZFP28, ZFHX4, RPN2, TMEM236, FHL3, SOCS2, SSR2, DHCR24, SERPINE2, C1QTNF7, DES, SIRT1, FCER1G, VEGFA, TP53INP1, DDAH2, F7, XIRP2, BIRC6, ZRSR2, SLC8B1, CHKA, MTFMT, EIF4A3, TTC39A, CSRP2, TFEB, LECT2, CAPN10, NGFR, CCDC88B, RITA1, BAZ2B, PTH1R, CD48, CKMT1B, ATXN10, HIF3A, ATAD2, HPSE2, ST13, SLC39A7, ECE1, TMEM53, SDCBP, FOXF1, LTBR, CCDC124, PI4K2B, HPS4, HNRNPM, ADCY9, GALNT17, ATRX, LYL1, ACAA2, NEFM, TNNI3, RASGEF1B, SLC44A4, MMRN1, CSNK1E, PPP1R12A, CD24, C16orf89, MFSD2A, TRIM36, LACTB, FXR1, VILL, PHKA1, SRP54, FYRD1, DDX20, GBP1, LRRC8A, HFM1, RPS18, RAB24, RPS28, PGLYRP2, BPIFB1, EPCAM, MINDY1, ANKRD13A, THSD1, C6orf141, ELOC, ZBTB37, GNRHR, ARHGAP18, COXFA4, SAMD8, MPP7, GDNF, PKD2L2, HSPA9, RFTN1, RPL32, ELAVL1, SEC61A2, ARPC3, DHRS3, HOXC4, HEBP1, WDR37, SPATA7, KDM6B, MORC4, SESN1, PAPOLG, NR5A2, EBI3, SORD, DDR1, S100A14, DHX35, IL33, DUSP18, MLPH, FTCD, TBC1D15, MAN1A2, DPF3, IDH3A, TCN2, MRPL4, DMAP1, MCL1, MAPKAPK2, TMEM237, UBE2E2, NIPSNAP2, NPM1, PPP1R8, TRIP11, HSPA13, GAREM1, CTSW, SLC26A3, RPS6KA5, SMAGP, ZNF277, RAB3GAP2, C10orf90, RPS11, PRDX5, TNFRSF1A, NSMCE2, IGFBP6, MRPL45, BMP4, PIGT, GLMN, CD300LB, CEBPD, ZBTB18, SFXN1, MYCBPAP, CEP162, CDKN2A, HAGHL, PHLPP1, WASHC2C, CCL5, MEX3D, AMN, ANAPC13, UHMK1, LTBP1, UFD1, PRR14L, KIAA0319L, PKIA, OSBP2, PTGES2, SFT2D2, PTPRH, DENND5B, LRRC17, POLD1, MAP2K1, CADPS2, CANX, VWCE, MPDZ, PPP1R12B, ENPP4, RPL10, ARID4A, AGTR1, RTN3, SNX24, ZBTB10, TNNI2, HAND2, KCNK1, MYH7, KAT8, SULT4A1, INPP1, HSD17B14, CLMN, SEC14L2, PPP2R3A, AMPH, SLC39A14, ZRANB3, MGA, STIMATE, TTC13, DNAH10, KAT6A, VCF1, DAAM1, ATP5MC1, RPL7, RAB11A, PCLAF, GMPS, C1orf54, DUS1L, COPB2, UBA3, FBXW9, CD52, UBN1, GOLGA7, C7, CISH, E2F6, TES, DCBLD1, ARL4C, ARMCX6, BLTP2, ZNF184, CD82, RNPC3, GIT2, RAB31, IL1RAPL1, UTP6, RPL23A, ESRP1, CCT2, TNFSF15, DCN, MRPS12, RMND5B, SLC19A1, GREM1, CHAC2, TRIP6, CNIH2, TPD52, TRD, ZFP36L2, MAMDC2, IGFALS, TSPYL1, FAM110B, NUDT14, PSTPIP2, HAS3, SLC67A1, CST9, SLC30A9, DMXL2, HEMK1, RSRC2, UBR3, CNOT6L, PLAA, CPE, HTATIP2, CASQ1, RIBC2, CSNK1A1, SLC7A8, FAM107A, SMARCA1, PKIG, RIC1, VPS37B, DNAJC21, PDE9A, CDYL, TESK2, EPHX3, TNFAIP6, CRTAC1, RCOR1, TRPC1, DBNDD1, SLC25A37, B3GNT4, RALBP1, OSR1, HNRNPA0, CRISPLD1, SLC25A44, RPLP1, SNX22, HMGN2, NOL4, NUDT21, TP53BP1, GAPVD1, IFRD1, SAMD9, PTPRA, ZNF385D, ST6GALNAC2, ROBO2, MUL1, ACY1, IRF6, SNX25, RNF149, DOP1A, GLP2R, RBM4B, BAG3, RPS6KB1, FAM3C, DTL, TMEM135, FABP4, FNDC4, EEFSEC, HTATSF1, TLR3, FABP7, COX6A1, HNRNPR, GSK3B, ALG9, POR, UPK1B, EXPH5, FN1, NRM, F2R, SLC4A4, CRISPLD2, RAD23B, CDH13, PTPN2, AP4B1, INSC, BMPR1A, HMGCR, RIDA, ASPHD2, SACK1B, GIN1, ELL2, NHERF1, TMEM9, SMC3, DDX46, BCAS1, SEC62, STK38L, MRPL50, KCNIP4, CNTN5, HSP90AB1, MS4A2, TCEAL3, TCTN1, IQCB1, TUBB2A, FARP1, RAPGEF5, DCLK1, RPL35, CEBPB, MORC2, HSPBP1, HRH1, RNASEH2B, ATP2A3, CCDC60, SLC28A2, TGFB3, HMGB3, EVA1B, SCAMP1, FAM13B, CSTPP1, DUSP16, PLCB1, SEC61A1, KLHL13, HERPUD2, REDIC1, KLF13, RALGAPB, DIPK1A, IGF2, RAB6B, PDE4DIP, BCAS4, CCL8, SKA1, SEPTIN11, GALNT1, ADGRG6, APEX1, MNDA, NPHP1, SLC31A1, TNNT1, AP3B1, CIB2, ENPP1, CHORDC1, ADAM8, RASL12, RTN4R, BCAS2, ZFP42, ZDHHC9, RABGGTB, SOD1, ATP2A2, AGTRAP, BLNK, HSPA8, GTF3C4, CCDC62, EGLN2, GFRA1, TMEM259, MYLIP, TCEAL4, LTB4R, EGLN3, NCAPH, PLSCR4, KIRREL3, OAT, DNAJA3, RNASEL, SEL1L, NIPA1, UBE2M, KMT2E, TAGLN3, UNC5C, NGF, SLC2A1, CHCHD10, S100PBP, R3HDM1, ZNF236, DDX49, BEX3, CCBE1
